Paper: PMC9788816
Gene lists read by software from the paper's tables and supplementary files (Rummagene). Names were converted to human gene symbols, whatever the organism studied; row order is not kept.

Column: keac300_supplementary_data.docx-5-Gene
Caption: Additional methods are provided in the **Supplementary Methods**  Click here for additional data file
Genes (8): OSMR, SOCS3, MS4A4A, CCL2, OSM, COMP, THBS1, CCL18

Column: keac300_supplementary_data.docx-9-Gene
Caption: Additional methods are provided in the **Supplementary Methods**  Click here for additional data file
Genes (99): CTHRC1, MBP, CD38, PDE4B, COL1A1, IL7R, C1S, TNFSF13, MS4A6A, COL5A1, CCL13, EVI2B, IFI27, CCL14, LOXL1, CCR7, LAMP3, COL5A2, IGF1, CD163, COL18A1, IFIT3, SFRP2, FN1, COL1A2, NRP1, COL14A1, PLA1A, DIO2, COL16A1, PYGL, COTL1, CCL19, COL12A1, EVI2A, IL15RA, GBP2, GLI2, IGFBP7, FAS, CHI3L2, SLAMF7, CCN2, IFITM1, COL4A1, CCL5, CD209, IDO1, COL7A1, NOX4, MXRA5, ADAM12, EBI3, COL15A1, LOXL2, MS4A4A, CLEC10A, GBP1, ITGA11, FGL2, CD36, GATM, COMP, CXCL11, TNFAIP6, ADAM19, FAP, IL2RA, COL3A1, CD14, MRC1, CTNNAL1, CD40, TNFSF10, CD9, UBD, POSTN, CLEC7A, GREM1, CD302, SELENOP, ACTA2, CLEC4A, CXCL9, THBS2, MSR1, CDH11, GLI1, SERPINE1, CCL15, THY1, CXCL10, TGFBR2, SDC1, IL32, PDGFC, COL10A1, TSPAN13, HRH1
